Paper: PMC9312790
Source: Rummagene, which extracts columns of genes from supplementary tables. Genes are given as human symbols even where the study used another organism, and not in the table's order.

Column: biomedicines-10-01516.nxml--Unnamed_0
Caption: in the tumor stroma with the clinical and morphological characteristics of patients was performed (**Table 4**)  Association of the content of CD68, PU.1, CD163, CD66b, CD56, CD20, CD3, CD8, FoxP3 positive cells in the stroma with the histological type of tumor and stage of the disease (median 25–75%)ccRCCCD68PU.1CD163CD66bCD56CD20CD3CD8FoxP3
Genes (6): CD163 CD68 CEACAM8 CD8A SPI1 NCAM1
